Paper: PMC6201144
Gene lists read by software from the paper's tables and supplementary files (Rummagene). Names were converted to human gene symbols, whatever the organism studied; row order is not kept.

Column: fgene-09-00475.nxml--Unnamed_0
Caption: Table **1**  Differential clock gene expression at fasting (T0) and 7 h after eating (T2) in five porcine tissues1ARNTLBHLHE40CRY2NPAS2NR1D1PER1PER2SIK1
Genes (8): BHLHE40, BMAL1, CRY2, NPAS2, NR1D1, PER1, PER2, SIK1

Column: Table_1.XLSX-Hoja1-Supplementary_file_1_Description_of_primers_used_in_the_RT-qPCR_analysis_of_gene_expression
Caption: Supplementary File **1**  Click here for additional data file
Genes (12): ACTB, ARNT, B2M, BHLHE40, CRY2, HPRT1, NPAS2, NR1D1, PER1, PER2, SIK1, TBP
